Paper: PMC10264241
Gene lists read by software from the paper's tables and supplementary files (Rummagene). Names were converted to human gene symbols, whatever the organism studied; row order is not kept.

Column: 41587_2022_1547_MOESM3_ESM.xlsx-Supp_Table_1A_Antigen_list-Gene_name
Caption: first evaluate the feasibility and sensitivity of our method, we took advantage of well-described HLA-A*02:0**1**  Model antigen library and Vaxrank output
Genes (67): BAGE, BAGE3, BAGE4, BAGE5, BIRC5, CEACAM5, DCT, EPCAM, EPHA2, ERBB2, EZH2, GAGE1, GAGE10, GAGE13, GAGE4, GAGE5, GAGE6, GAGE7, GAGE8, MAGEA1, MAGEA10, MAGEA11, MAGEA12, MAGEA2, MAGEA3, MAGEA4, MAGEA6, MAGEA8, MAGEA9, MAGEB1, MAGEB10, MAGEB16, MAGEB17, MAGEB18, MAGEB2, MAGEB3, MAGEB4, MAGEB5, MAGEB6, MAGEC1, MAGEC2, MAGEC3, MSLN, MUC1, MUC4, PAGE1, PRAME, RNF43, SAGE1, SART3, SSX1, SSX2, SSX3, SSX4, SSX5, SSX7, SYCP1, TERT, TOMM34, TP53, TPBG, TYR, TYRP1, WT1, XAGE2, XAGE3, XAGE5

Column: 41587_2022_1547_MOESM3_ESM.xlsx-Supp_Table_1B_Minigene_library-GENE_NAME
Caption: first evaluate the feasibility and sensitivity of our method, we took advantage of well-described HLA-A*02:0**1**  Model antigen library and Vaxrank output
Genes (68): BAGE, BAGE3, BAGE4, BAGE5, BIRC5, CEACAM5, DCT, EPCAM, EPHA2, ERBB2, EZH2, FOLR1, GAGE1, GAGE10, GAGE13, GAGE4, GAGE5, GAGE6, GAGE7, GAGE8, MAGEA1, MAGEA10, MAGEA11, MAGEA12, MAGEA2, MAGEA3, MAGEA4, MAGEA6, MAGEA8, MAGEA9, MAGEB1, MAGEB10, MAGEB16, MAGEB17, MAGEB18, MAGEB2, MAGEB3, MAGEB4, MAGEB5, MAGEB6, MAGEC1, MAGEC2, MAGEC3, MSLN, MUC1, MUC4, PAGE1, PRAME, RNF43, SAGE1, SART3, SSX1, SSX2, SSX3, SSX4, SSX5, SSX7, SYCP1, TERT, TOMM34, TP53, TPBG, TYR, TYRP1, WT1, XAGE2, XAGE3, XAGE5

Column: 41587_2022_1547_MOESM3_ESM.xlsx-Supp_Table_2A_NKIRTIL063_Vax-gene_name
Caption: first evaluate the feasibility and sensitivity of our method, we took advantage of well-described HLA-A*02:0**1**  Model antigen library and Vaxrank output
Genes (158): ACAP3, ADAM10, AFDN, AGO4, AHR, ALDH1L2, ANKRD28, ANKS3, APOBEC3G, ARHGAP11A, ARHGEF28, ARID1B, ATR, ATXN2, BRD2, BRIP1, BRWD3, CASP8, CBLB, CCSER2, CEMIP2, CENPM, CEP152, CEP350, CFAP44, CHD9, CIITA, CNTNAP3, COG3, CSDE1, DAG1, DDX60, DHX38, DISP1, DSG2, DTNA, EIF2S3B, ERLEC1, FLG, FOXO3, FUT8, GALNT13, GALNT14, GFPT2, GRAMD1C, GSAP, HBS1L, HDGF, HDLBP, HEATR3, HEATR6, HIVEP3, HMCN1, HNRNPUL2, HS1BP3, INTS1, IQCE, ITGA7, ITPR1, KALRN, KAT6B, KDM1A, KIAA1217, KLC4, KLHL18, KYNU, LAMA5, LIG1, LPGAT1, MAP3K13, MAP4K3, MAPKBP1, MCM3, MGAM, MLH3, MMP14, MYH14, MYLK, MYO9B, MYOF, NAA10, NADK2, NCAPG2, NEO1, NHS, NIBAN2, NID1, NOMO1, NONO, NRAS, NRCAM, NTNG1, NUMA1, OAS3, OSBPL10, PASK, PCF11, PCNX2, PFKFB4, PHLDB2, PKD1, PNPLA8, POLR1B, POMT2, PPP1R10, PPP2R5C, PRKACA, PTPN13, PTPRA, PXK, R3HDM1, REV1, RHOT2, RIBC1, RSRC1, SAP130, SCRIB, SEC16B, SEL1L3, SH3TC2, SIRT7, SMARCAL1, SMOC1, SNED1, SPATA31G1, SYNE1, SZT2, TEDC2, TET1, THAP4, THBS3, TKT, TMEM168, TNFAIP3, TP53, TRPM8, UBR1, UBR5, VAT1L, VPS13B, WDR70, WDR75, WDR76, WWP2, XPNPEP3, YLPM1, ZBTB14, ZC3H13, ZC3H7B, ZMYM4, ZNF253, ZNF43, ZNF470, ZNF483, ZNF532, ZNF585B, ZNF780A, ZNF808

Column: 41587_2022_1547_MOESM3_ESM.xlsx-Supp_Table_2B_NKIRTIL027_Vax-gene_name
Caption: first evaluate the feasibility and sensitivity of our method, we took advantage of well-described HLA-A*02:0**1**  Model antigen library and Vaxrank output
Genes (226): ABCB1, ADGRV1, ADIPOR1, AFDN, ALG10, AMOTL2, ANKRD12, APP, APPL1, ARRB2, ASPM, ASXL1, ATG12, ATP8B2, ATXN10, BARD1, BCL2L11, BLTP2, BRAF, BRCA2, C19orf47, CASZ1, CBX4, CCHCR1, CCR1, CCSER1, CD22, CDC14A, CENPE, CENPF, CENPQ, CEP290, CHEK2, CHL1, CIC, CLCN7, COG7, COL4A1, CPED1, CPT1A, CSMD1, CYB5R5, DALRD3, DGCR2, DIPK1C, DNAAF10, DNAAF2, DNAJC6, DOCK7, DSP, DTNBP1, DTX3L, DYM, EDA, EHD1, EIF4ENIF1, ENTPD4, EPM2A, EVI5, FAABTP, FASTKD4, FAT4, FBXO42, FGD6, FHIP1B, FIGN, FLNB, FNIP1, FSTL5, GBF1, GOLGA2, GPR176, GPR19, GPRASP1, GRAMD4, GRB10, GRIK2, GTPBP3, HACL2, HAPSTR1, HDAC5, HECTD1, HELZ2, HERC1, HERC4, HLCS, HSD17B14, HSF4, IGSF10, IL24, INTS14, INVS, ITGB3, ITPR2, JCAD, KANSL1L, KBTBD2, KDM5A, KIAA0408, KIF5C, KLHL17, KLHL25, KMT2D, L3MBTL3, LAMB2, LARP1B, LEMD2, LIMK1, LTBP2, MACF1, MCM2, MECOM, MED14, MED15, MFN2, MGAM, MGAM2, MIB2, MID1, MIDN, MPDZ, MRPS11, MUC20, MYO19, NBR1, NCAPH, NCKAP5L, NCOA6, NCOR2, NFAT5, NFATC1, NFIA, NPL, NRDE2, OCRL, OGFOD2, OTULINL, PARD3B, PCDH18, PDCD2L, PDIA4, PDPR, PEX14, PFKFB3, PHKB, PHOSPHO2, PIK3CB, PLA1A, PLXNB2, PPFIA3, PPRC1, PRUNE2, PSEN1, PSME4, PTBP1, PTPRM, PYROXD2, RIN3, RPRD2, RSAD1, SAMD9L, SCARF1, SCD5, SDF4, SEC16A, SENP7, SERAC1, SERINC3, SERPINB2, SETD1A, SIPA1L1, SKIC3, SLC35D1, SLC41A1, SNX8, SPAG4, SPINT1, SRCAP, TAF3, TAOK2, TASOR2, TBCK, TCERG1, TEP1, TET2, TET3, TGFBR2, TICRR, TK2, TLR1, TLR4, TNIK, TP53, TPST1, TRIM37, TRIM46, TRIP12, TRMT1, TRPM8, TRPT1, TSHZ3, TTF2, TUBE1, TUT4, UBA6, UBE2H, UBE3A, UBE4B, UBXN1, UNC13D, USP19, USP8, VARS2, WDPCP, WDR7, YARS1, YLPM1, ZBED4, ZBTB2, ZNF106, ZNF19, ZNF251, ZNF318, ZNF703, ZSCAN32, ZSWIM4

Column: 41587_2022_1547_MOESM3_ESM.xlsx-Supp_Table_2C_ITO66_Vax-gene_name
Caption: first evaluate the feasibility and sensitivity of our method, we took advantage of well-described HLA-A*02:0**1**  Model antigen library and Vaxrank output
Genes (254): ABCD3, ABCD4, ABT1, ACD, ACSF3, ACSL3, ACTN4, AGPAT5, AGRN, AKAP8, ALDH1B1, ANKRA2, ANKRD36C, ARFGAP1, ARRDC3, ASPM, ASXL2, ATAD5, ATG9A, ATP6V1A, ATP7B, ATR, AUP1, BANF1, BAZ1A, BLTP1, BRD4, C5orf15, CA12, CC2D1A, CCDC137, CD2BP2, CD74, CDH3, CDK10, CEBPB, CENPB, CEP350, CHEK1, CHMP4C, CHPF, CIITA, CLSTN1, CNOT6L, CRIM1, CTNNB1, DDX49, DEDD, DENND1B, DENND4A, DENND4B, DGKZ, DGLUCY, DHPS, DHX34, DHX37, DHX57, DNTTIP1, DPP3, EEF1A1, EEIG2, EIF2AK4, EIF3C, EIF3I, EIF4G3, EMC1, ESPL1, FAM53C, FANCD2, FAR1, FBXO38, FBXW7, FHIP1B, FKBP15, FKBP4, FLNB, FTO, G3BP1, GATAD2A, GNAI2, GNPAT, GPR108, GRSF1, GSDMD, H2BC12, HCFC1, HDAC4, HIP1R, HLA-B, HLA-C, HLA-DPA1, HSPD1, HTATIP2, HTT, IFI16, INF2, INTS1, IRF1, IWS1, KAT6A, KATNBL1, KDM5C, KIF3B, KLF10, KRI1, KRT19, KRTCAP3, LAD1, LAMA5, LAMC1, LCA5, LIMK1, LIPG, LMF2, LMTK2, LONP2, LRRC42, LSM12, LZTS2, MAP2K1, MAP3K21, MDN1, MED13, MEN1, METTL25B, MFSD6, MKI67, MOGS, MORC3, MPND, MTERF4, MYCBP2, NCOA6, NEK7, NELFB, NEURL4, NFRKB, NISCH, NLRC5, NOL6, NOTCH1, NOTCH2, NPDC1, NUP214, OAZ2, OSBPL9, OXCT1, PAFAH1B1, PAM, PAPOLA, PBX3, PCBP1, PFKP, PHF3, PIK3R2, PITPNB, PLCG1, PLEC, PLEKHG3, PLSCR4, PPP1CA, PPP1R26, PPP6R1, PRRC2B, PSAT1, PSMB7, PTPN23, RCL1, RELCH, REPIN1, RGMB, RHOF, RIGI, RIOX2, RLF, RNF145, RPN2, RSBN1, RTEL1, RTF1, SACS, SCFD2, SEPTIN8, SFSWAP, SH2B1, SH3BP5, SIN3B, SLC12A4, SLC12A9, SLC17A5, SLC27A4, SLC35A2, SLC39A3, SLC45A4, SLC52A2, SLC9A1, SMAD2, SMARCE1, SMG5, SNW1, SNX25, SP2, SRPRA, SSR1, STRIP1, SUPT4H1, SUPT5H, SWT1, SYNE2, TACSTD2, TATDN2, TBC1D1, TBCB, TCIRG1, TGM2, TGOLN2, TIPRL, TJP1, TMEM259, TMEM53, TNRC18, TP53, TRAF2, TRAPPC14, TRIM2, TRIM8, TRIP10, TRRAP, UBQLN1, UBTF, UPF1, UXS1, VAC14, VGLL4, VIPAS39, VIRMA, VPS8, WBP2, WDFY2, WDFY3, WDR18, WDR25, WIZ, YIF1A, YTHDC2, ZBTB43, ZC3HAV1, ZMYND11, ZNF358, ZNF502, ZNF595, ZNF638, ZNF646, ZSCAN29
